Source: Rummagene, which extracts columns of genes from supplementary tables. Genes are given as human symbols even where the study used another organism, and not in the table's order.

Genes (6): CCL2, CCL20, IL13, IL18, IL22, IL6
Column: ijms-24-14727.nxml--Unnamed_0
Caption: As shown in **Table 4**  The correlations between the PHES score and inflammatory parameters and plasma NfL levels, and ROC analyses to assess the diagnostic capacity of these parameters to detect MHEParametersIL-6IL-18IL-13CCL20IL-22TGF-βCCL2AmmoniaCX3CL1NfL

Paper: PMC10572420
